Paper: PMC8916636
Gene lists read by software from the paper's tables and supplementary files (Rummagene). Names were converted to human gene symbols, whatever the organism studied; row order is not kept.

Column: pone.0264787.s003.docx-0-Coding_for
Caption: Expression-Single tube assays, Thermofisher scientific, Life technologies, Courtaboeuf, France (for primer references see the **S1 Table**)  References of TaqMan assays (Applied Bioscience) used for QRTPCR analyses.ApoE: Apolipoprotein E, Cd68: Cluster of Differentiation 68, Cyp27a1: cytochrome P450 family 27 subfamily A member 1, Cyp46a1: cytochrome P450 family 46 subfamily A member 1, Gfap: Glial fibrillary acidic protein, Hmgcr: 3-hydroxy-3-methylglutaryl-CoA reductase, Nr1h2: nuclear receptor subfamily 1 group H member 2, Nr1h3: nuclear receptor subfamily 1 group H member 3, Pou4f1: POU Domain, Class 4, Transcription Factor 1, Pou4f2: POU Domain, Class 4, Transcription Factor 2, Rbpms: RNA-binding protein with multiple splicing, Scarb1: scavenger receptor class B member 1, Srebf2: Sterol regulatory element-binding transcription factor 2, Thy1: Thymocyte differentiation antigen 1, Tnf: Tumor necrosis factor, Tradd: Tumor necrosis factor receptor type 1-associated death domain protein.(DOCX)  Click here for additional data file
Genes (11): ABCA1, CYP46A1, SREBF2, LDLR, CYP27A1, TRADD, GFAP, SCARB1, CD68, HMGCR, RBPMS
